Source: Rummagene, which extracts columns of genes from supplementary tables. Genes are given as human symbols even where the study used another organism, and not in the table's order.

Genes (1505): SLC35E4, SUPT5H, AMY1B, TRIOBP, HSPBP1, CIAO2B, C1QBP, PAICS, PSMC6, FBXL3, PDCL, ERP29, ITGA6, P3H1, CHD4, RBM15, MAP3K6, GBE1, S100A4, NUP160, OTUB1, KIFC1, ACSL3, MAPRE1, TIGD5, CNOT9, ALDOA, IPPK, GPAM, UTP20, HLA-DRB4, SMC6, H4C16, ORMDL3, ASPM, TSNAX, NAP1L1, OGFOD1, SHMT2, COX7C, DYNC1H1, DAPK3, TARDBP, ATP1A1, HAGHL, ARHGAP21, PSMB3, SEPTIN2, SAMD13, JMJD1C, WIPF2, WDR46, PSMD2, RPS7, EPRS1, MELTF, BBS2, CDK7, HBA2, BRD3, PSMA7, TSPAN4, RBCK1, G3BP1, PAK1IP1, BAG3, CHD1, TXNL1, SHQ1, STK4, RTRAF, STXBP3, DDX21, RABGGTB, NOL6, CCZ1B, BZW1, SLU7, CSK, TMEM223, UTP4, TRIM28, FBXL6, LCMT2, GOPC, RPS9, DNAJC7, AHCY, SCAF11, UBE2C, OGA, PKN1, DEDD, FBXO7, SPTBN1, CD47, BCAR1, AIP, METAP2, PPARG, NUP133, FEN1, PLXNB3, RBPJ, RIT1, PSME3IP1, LRPAP1, AURKA, ATP6V0B, KPNA5, INTS13, EIF3L, ITGAV, GTPBP4, FLII, RNF40, NOL3, OAS2, RUVBL2, PSMD1, RBM8A, AXIN1, AKAP8L, TTC7A, TSC2, MRE11, LOXL4, APOL2, NUP155, UGDH, AQR, NOP56, IST1, HSD17B10, RCL1, TERF1, SLC30A5, ILF2, CTNNA1, VPS11, EFTUD2, PRRC2C, GTF2I, NUP93, PSMA6, NMRAL1, ING2, CRYBG1, DIMT1, ZBTB38, S100A9, MARCHF6, MLF2, MANBA, STEEP1, HSPA8, SHC1, FAM32A, SART1, CSNK2A2, ARPC3, RALA, ODF2, PUM3, TSPYL1, IGF2BP2, ZHX3, LEMD3, NMD3, CT45A6, ATP6V1C1, DUSP14, TTC39B, SCRN1, ERAP1, GNB5, ESF1, SEC14L1, TRAPPC4, ATF4, ROCK2, LBR, HNRNPCL2, RPS6, STT3B, KCTD3, EIF3I, TM9SF1, SMTN, WDR3, RPL27, TMX2, TIPARP, PUS7L, PSMB8, LAMB1, CLPTM1L, EIF4A3, CNP, PRDM4, RPS21, CENPF, ASH2L, ASB6, MOB1B, CLASP1, RLF, RACK1, AKIP1, TIAL1, XRN1, KIF11, WDR19, RMC1, H2BC13, PCYT1A, GPATCH4, UCHL5, FUBP3, STAU1, UHMK1, HMCES, ZNF285, SSU72, LARP4, ESD, IGBP1, NUP205, CLIP4, GMPR2, ATN1, IRF3, ZNF296, TANC2, CCT3, ANLN, MTCL2, UBR1, TIA1, AP2S1, TRAPPC1, NT5C2, INTS4, RPL26, RAD51, AXL, CNOT1, SIGMAR1, GINS1, CSPG4, RPL4, IL13RA2, NRAS, NR2F6, DYNC2I2, FNTB, RPS3A, TJP1, IL24, HLA-C, DNAJB14, SARNP, SLITRK1, RPS26, COPS6, SACS, DTX3L, SLC20A1, MYOF, H2AC17, DNAJC3, USP19, PCBP1, FTH1, TTC27, MGAM2, HGS, KRT18, SNIP1, NCAPG, RORB, CHD1L, PREP, NRF1, TCTN3, CIITA, CLPTM1, SOX10, MAGEA11, CNST, SAMM50, UBE2A, TRIM26, DNAJB4, NKIRAS2, EXOSC4, MFAP1, DCBLD2, DENND6A, FBXO21, MFN1, MMP8, DHX38, DNMT1, RPRD1B, STRAP, NPM1, SLC25A32, DAB2, KLHL20, SF3B4, SUN2, LAMB2, ANO6, ZHX1-C8orf76, EIF2S2, NFKB2, PARVA, STAT1, DZIP3, SERPINB10, TNFRSF1A, HPCAL1, MSH2, ODF2L, ATP13A3, REXO4, STK25, TYW1, ATP11C, AK6, RPL35, SGK1, HK2, EIF4G3, CCDC174, PMM2, NUCLEOLIN, CENPB, NARS1, CARD10, RPL18A, DCTD, DTL, THBS4, TSC22D1, MRPL54, ELP5, RPL35A, MCPH1, RPL7, PRC1, SERPINE2, CARM1, DDX27, RNF114, POLE, RASA3, PSMB9, PRPF40A, THADA, POLR3E, SLC25A3, MELK, SUPT7L, HEATR1, MON2, PCCB, CHD2, BOLA3, HLA-E, MYH14, BLZF1, QSOX1, GLRX3, PARP4, KRT9, LRRC47, PIGT, URB2, CEP170, ACTB, CFAP298, CUL4A, PYCR1, IFITM1, CDC73, TRIM39, DYNC2H1, TUBE1, RPL8, KPNB1, MRPL35, EEF1G, IFT122, FRG1, PML, LYPLA2, HRAS, MEF2D, NFE2L1, USP22, PRPF31, PLTP, SERPINB8, HSDL1, SF3B3, UPF1, PPP2CB, NSD2, IMP3, DHCR24, WRAP73, BTG1, IPO4, RPL13, CKS2, SNRPB2, BTBD9, AHCTF1, APMAP, EZR, VMA12, PLAA, PHLDA1, GTF3C1, HDLBP, DFFA, DDB1, TPX2, TARS3, STT3A, TJP2, RBM28, COPS7A, ABHD17B, UBE2J1, ATXN2L, NOC2L, CENPN, ARHGAP1, REX1BD, EXOC1, NOP58, PDPK1, PGK1, NID1, ZFHX2, SMC1A, UBAP2L, KLHL21, KARS1, NAT10, MACF1, STIM2, HSPE1, DUS2, COPB2, KDM5C, ACTN4, UFD1, PNMA8A, PSMB2, TP53, PIK3CA, RBM26, BCL2L12, CCPG1, NAA10, WASHC1, ODC1, TRIM58, SSRP1, UFC1, MORN2, GFPT1, NOC4L, AURKAIP1, EFHC1, SMG1, MAGEA3, EIF4G1, DDX5, THOC6, HNRNPA0, PPAN, TTC39C, WDR48, PARP1, RTF2, TBL3, SMC3, SH3KBP1, POLR2I, TECR, GRHPR, ANKHD1, TOP2B, PAPSS1, UTP15, KIF20B, MAT2B, UBB, CDC42BPA, NKRF, HIPK1, KRTCAP2, CAD, ELAVL1, RCOR1, CEBPZ, CALR, SPART, BAZ1B, MBD4, ASB3, ATRX, GBA1, TUSC3, DDX47, G6PD, CCT4, FAIM, NQO1, BAG6, RPS18, GAS7, MLKL, ARMC9, GHITM, MORF4L2, NUP153, EIF3A, ARCN1, RFC5, ZNF451, TAOK3, WARS1, ASF1B, MIS18BP1, CCDC14, KDM5B, MCM10, TFIP11, ITGB3, IVNS1ABP, TIMM23, POLR2A, NUP88, MCM4, CD109, ERGIC3, VPS51, TOMM70, TOP2A, NDUFB7, TES, EIF4A1, SPRYD3, TMED10, ZZEF1, RRBP1, DHX37, PHF3, EDRF1, PMM1, PSMB7, BFAR, SNTB2, MTREX, LOX, MVP, SHOC2, IFT43, SNRNP200, DAZAP1, SNX5, PRH2, TMEM214, FSCN1, POLR3D, AATF, PLOD3, NBR1, PEA15, YKT6, H2BC12, TASOR, MARCHF7, TYMS, BTF3, ETF1, ATG2B, AZIN1, HAUS4, EEIG2, NT5DC1, TLN1, RNF38, EDF1, RPL7L1, CDC6, ELP1, CANX, RPL15, KLF3, TXLNA, ENTREP3, RCAN1, SPCS2, FPGS, GTF2F1, PHGDH, UHRF1, ZC3H13, BLOC1S1, AP1M1, CCNDBP1, ZNFX1, TTC13, PSMA5, TAGLN2, TOP1, CUL1, C5orf34, SPTAN1, WBP2, TMX3, P4HA1, GTF2H5, BRD4, TPT1, SLC7A1, PDCD5, RBBP4, CELF1, DDX1, NENF, RPL10A, PRKAR1A, CSTF2T, KLHL5, RCHY1, ATF7IP, HNRNPDL, AASDHPPT, CHMP4B, VPS50, EMC1, LMNB2, PDCD11, POLR2G, EIF3H, CHD9, CAVIN1, COPE, ACTR1B, RECQL, IL12A, FHL2, PARP14, HES1, ZMYND10, CCT5, KNL1, CCT2, H3C12, SRXN1, KIF18B, MPRIP, PI4KA, PSMB5, MAGEA10, PRPF8, TENT4B, ARHGAP12, GALNT2, PTOV1, DKC1, LGR5, USP34, LMNB1, TUBA1B, HNRNPF, PARP12, ACSL4, BTBD1, RANBP6, PTPN23, EHBP1L1, PDCD6IP, UTP3, ELF2, PRKCD, PDS5B, FAM3C, EPS8, RAB7A, MFAP3, CS, PRB3, PSME2, DDX18, SEC11A, ABI2, SREBF1, PCNA, RAC1, HPRT1, SND1, PUS7, PPP1CA, DCAF13, HUWE1, POLR3C, TIMM50, CSNK2A1, KRT1, ARPC1B, TATDN3, TRIM14, CCN2, CDCA3, RBM34, CDC14A, SPG11, SEC23IP, EZH2, TUBG1, RPL22L1, RPL36, PRMT7, NELFE, SF3B6, GLOD4, ARHGAP35, DEPDC1B, CSDE1, UBL7, NUDCD3, ZNF573, REEP4, PPP3R1, BCAR3, DOK4, CLSPN, SEC23B, CACNA2D1, INTS11, CD59, RRP12, NIBAN2, PSMC1, COX6A1, OSBPL9, BANF1, CSRP1, RAI14, HSPA5, PLK2, GBP4, NOB1, COX4I1, CRNKL1, SNRPB, YIPF3, ELP2, DNAJC9, ACTA2, HNRNPK, FLG, MDH2, ELOVL6, DEPDC7, DNAJC8, RPN2, TPR, WDR6, SVIL, C14orf119, ZYG11B, PSMC3, SH3GLB1, PAN3, PRDM10, NAA20, TIMMDC1, ZNF462, CDKN1C, ETV3, ETFB, KCNMB2, RPS16, ORC1, SON, KLHL15, WDR54, PHLPP1, AP2M1, CLTA, TRIM44, TASOR2, RB1, RRM1, PRKAG1, HNRNPL, PLRG1, AKAP12, RBL1, PSMD10, FBXO28, APOBEC3B, SARS1, CXorf38, MTOR, ECHS1, AARS1, APOL1, RAMACL, ATR, DNTTIP2, DST, CAPZA1, GIGYF1, GGPS1, SETDB1, NDUFC2, PTPN14, PTDSS1, NDUFA11, CAPN5, UBE2S, CEP164, RNF213, SPAG5, IK, NR4A1, KIF21B, ITPR3, KDM5A, MOV10, PA2G4, ATG16L1, PEX3, PRKD3, ATG10, SF3A3, NAA38, CDH19, RBM22, CHUK, ATP2A2, PRB4, ETS1, MED17, SRP68, SPECC1L, KRAS, ZNF627, MYL6, UNC93B1, COX6B1, ARL2BP, STMN1, OGT, COPA, ANXA11, UTP14C, GPAA1, FASN, RAB13, SNAP91, SASH1, PARPBP, UEVLD, SRP72, SFPQ, ZNF441, TRRAP, KDM1A, CNDP2, CHST14, EXOSC8, UBA2, EIF3CL, XPO5, PIM1, WDR26, TUBB, BLM, GRIPAP1, SF3B2, ACBD6, PBRM1, EIF4A2, MFSD12, SPSB3, MKI67, TTI1, TAF2, RANGAP1, UBE2B, DCAF7, GRWD1, PPP1R15A, YY2, ERN1, PSMC4, PDE4D, ZNF717, DNAH14, SHMT1, HSPA4, RNF123, IFIH1, CHMP5, MDN1, HEXA, COL9A3, WDR36, SOX5, LPCAT4, MX1, SAMD4B, YTHDC2, SPATS2L, KIF1B, CLINT1, SRSF3, ANAPC7, MCM5, PSENEN, IFI44, KDM4A, PSMD3, DNAJB6, RHOT2, CMAS, PSME3, GSK3A, TPP1, CCNB1, PEX5, KNSTRN, RPS8, SLC38A2, TRAP1, STK17A, TMOD3, CDK2, SERBP1, EIF3F, RPSA2, AGAP3, EIF5A, PRPF19, PDCD6, PSMA4, ARF4, RPL13A, SLC20A2, LSM8, HK1, COX15, HLTF, NELFCD, RRM2B, TARS1, CDK9, GON4L, FYTTD1, PET117, PLIN2, PHC1, AKAP11, USO1, BOLA2B, SUB1, NME7, COPG1, METTL26, GOT1, PPP4R2, RFC1, SRCAP, LRRC42, CAPNS1, ZNF510, RNF20, TNPO2, DPCD, CIC, EEF2, NLK, RALGAPB, NCAPD3, GMPPA, PSMB4, TACC3, GNAI2, CTNNBIP1, FEM1B, CLTC, VIM, TYK2, CRIPT, DDX55, HNRNPA2B1, CSNK1A1, ADPGK, PRPF4, TRIM25, SYTL2, HSPH1, NSA2, SF3B1, BCLAF1, DIS3, MKLN1, DNAAF5, CWC22, PARP9, CDK6, CSTF2, CAPN2, MIF, BTBD7, UBR2, FTL, SUZ12, POLR2B, RPL19, PSMD4, OTUD5, CHST11, VDAC1, TP53BP2, CTH, RRM2, PYROXD1, RPL7A, SUGT1, CCND1, KRT10, SIGIRR, EHD2, RAB18, FMNL2, SBNO2, SLC3A2, IQGAP3, SMS, CTNND1, NDUFB4, PBK, SYNM, VPS45, PDCD2, GNPAT, SRPK2, SETSIP, GAPDH, MSH6, PPME1, ITGA1, GMEB1, PPHLN1, PUF60, IPO8, DUSP5, RNF181, SNAPC2, MET, BRD8, NSUN2, GBP1, NOMO3, AKT3, GTF2B, CKAP5, LONP2, FLNA, HLA-DRA, RNH1, GLDC, TIMP3, BSG, PTBP1, PPP6R3, ALDH1A3, OASL, NDUFA13, ERI3, IRF1, SCO1, RPL31, PDCD4, ZC3H18, HMG20B, RIF1, USE1, WDR70, UXT, MICB, DENND4C, DPYD, SRP9, DUSP6, PHB2, DCTN2, DLC1, GIT2, MAD2L1, ATP5IF1, ENC1, MYCBP, ATP5MK, FZR1, UBR5, MCM7, GSN, PPP2R3C, TAP2, BZW2, DNAJC11, ACTN1, ATRN, SELENOF, RPS6KC1, DDX49, CENPE, CEMIP2, FTSJ1, SNRNP25, ECHDC1, CKB, HIVEP3, CETN3, ABCA2, MED12, GUK1, LRRK2, CRTAP, CEP295, TRIB3, PIK3C3, BUB1B, NUDC, NGDN, ARX, CREM, PCM1, FASTKD2, MLF1, RAD21, EXT2, WDR27, GPN1, FANCI, TRIM2, SPEN, OAS3, BRCA1, NDUFA1, LAS1L, PRKDC, SPTY2D1, MED23, CDC20, ADK, GMDS, FKBP3, CSE1L, RPS5, ADAT1, DHX9, SRP19, SMARCA5, MAGED2, HLA-A, SIN3A, POLA1, CPSF3, RPA1, PLK1, ITGA3, SP100, TRMT6, CAMSAP2, HELZ2, STX18, ENO1, NDC80, PPP4C, FIBP, SMNDC1, FAM120A, RPS6KA1, IFIT5, EDC3, LPCAT3, PXMP2, SEC61A1, SMC4, IGF2R, PFDN4, PTTG1, ACTR1A, TK1, WWTR1, ANKRD17, TCAF1, KANK2, DEK, TOX4, SLC4A10, SECTM1, ZMYND8, UGGT2, PLEC, TBC1D8, WDR77, CUL2, NAGLU, MRFAP1L1, GPAT3, PPFIBP1, GBP5, OSBPL3, PSMD14, ARHGEF11, CDKAL1, IRS2, KRT2, ATP6V1F, MAVS, RIPK4, POLR2C, RPS17, HEXB, TGIF1, MAD2L2, MGRN1, EEF1E1, TAF11, RERE, PAIP2, SOHLH2, CALM1, GBF1, CDK17, TMED7, UTP6, NASP, MOCS3, ISOC1, ERBB3, TCF12, HBP1, DHX8, APOL3, CASP4, SKIC8, HIF1A, GOSR1, NRBP1, MYO1E, NT5C3A, VMP1, RPL11, UQCC5, COG8, SDC3, AFAP1, ANAPC1, S100A13, SRSF9, PRTG, DNM2, GAK, LARS1, LOXL2, CHAF1B, ELF1, HSD17B4, LIMCH1, BCAP31, RSL1D1, DCTPP1, POLR2E, ABCF2, CLIC4, SHCBP1, RPL5, TMEM33, MRPL43, MTR, GPI, PNPLA2, KPTN, CHD7, ALG8, PSMD11, NCBP3, PTBP3, NSMCE4A, CTNNB1, DNM1L, AAAS, AGRN, GANAB, HPS5, GATAD2A, TRIM11, IGF2BP3, DLG1, TRIB2, GTF3C4, BTAF1, ZBTB7B, JKAMP, EIF6, DHX15, HMMR, SESN1, FRYL, IFIT3, PRDM15, NFAT5, NME1, ADD1, HDAC1, ISY1, TP53RK, AAMP, TAP1, EXOC6, PSMA2, NFE2L2, STAT3, PARP16, MT-CO2, CCT7, RBM27, FARSA, HSPD1, AKT2, MSANTD4, FCF1, MNAT1, MTHFD1, EIF3G, MAPK6, ESYT1, PABPC1, ATIC, HSP90AB1, TIMP1, EEF1A1, ADI1, FIRRM, PRDX5, DDX56, MID1IP1, PRMT1, RPLP1, C2, PYGB, TMED3, RPL10, AUP1, B2M, CEP250, SOCS6, ALDH16A1, CAPRIN1, ATF6B, PANK3, HNRNPU, RPS13, ACTR2, MYD88, IFI30, STAT6, CCT6A, RARS1, NDUFS4, ATE1, ARF3, OBSL1, ERRFI1, POGLUT3, YME1L1, SUCO, VPS29, SAMD9L, INTS8, C2CD3, SLC6A6, INO80E, HERPUD1, ACBD3, ILRUN, MYO1B, NUP107, SUPT6H, DNTTIP1, NUP37, SLC26A2, ACLY, LNPEP, DNAJC21, ECPAS, LRCH4, EIF2S3, PXN, RRAGB, RPL24, PROSER2, MAP4K4, PICALM, PRPF3, CRLF3, GMNN, PPIL2, S100A10, SSR2, NCAPD2, EIF3E, ILF3, URB1, KCTD1, PSMD7, GBP2, NCOR2, PSMG4, TKT, NKIRAS1, UBTF, FKBP9, PRB1, RPL37A, MRPS17, HLA-B, PTCH1, MAGEA4, PEAK1, CISD1, ZNF706, XPO1, CTTN, MBIP, GLA, CNN3, TBX3, ARRDC1, YY1AP1, VPS16, NOL11, TRIM21, RBM4, MAGEC2, ASNS, IFI16, DTWD1, ANKH, EHD4, TDG, SRP54, COL19A1, TNC, DSN1, NUP50, LMNA, KLHL9, FDFT1, BTD, NRDC, TEX10, HNRNPUL1, APPBP2, ZER1, CBX6, CDKN3, ANXA1, SLC4A4, VPS41, TOMM22, KIFBP, NR1H2, TRAK2, USP7, ASL, SRSF7, PYGL, CMPK2, C12orf57, WASHC4, IL6ST, LRWD1, MAF, EIF3M, TBCA, WDR18, DDX31
Column: IMM-177-398-s002.xlsx-Dif_Expressed_Fragpipe_Analyst-Gene_Name

Paper: PMC12779449 (part 2 of 2)
